Source: Rummagene, which extracts columns of genes from supplementary tables. Genes are given as human symbols even where the study used another organism, and not in the table's order.

Genes (103): ABCA8, ADAMTS1, ADAMTS4, AXIN2, BCHE, BGN, C1QA, C7, CCDC3, CCDC80, CCL2, CCN1, CCR1, CD3E, CFD, CFHR3, CHKA, CLEC4G, COL14A1, COL1A1, COL1A2, COL25A1, COL3A1, COLEC11, CPXM2, CSRNP1, CXCL12, CYBRD1, DCN, DEPDC7, DIRAS3, DMGDH, DSEL, EDNRB, EGR1, EGR2, EGR3, EMILIN1, ENPP6, FANCD2, FBLN5, FCGR2B, FNDC4, FOS, FTCD, GAS6, GHR, GPC3, HMOX1, ID3, IRAK1, ITGA6, JAK3, JUN, KIF11, KIF20A, KLKB1, LAMA3, LAMC3, LEP, LST1, MAN1C1, MASP1, MCM5, MGP, MRGPRF, MXRA8, MYOM2, NCAM1, NFASC, NPW, NR4A1, NR4A2, NRG1, NUPR1, OLFM1, OTC, PAMR1, PLPP3, PODN, PPP1R12B, PROS1, PSMD4, RCAN1, RGL1, RSPO3, RUVBL2, SCGN, SDC3, SGO2, SIGLEC1, SLC1A2, SLC22A3, SPN, SRPX, STEAP4, TCIM, THBS1, TIMM50, TIMP2, UGT2B15, VPS72, ZEB2
Column: 41598_2019_52559_MOESM2_ESM.xls-lncRNA-mRNA_lncRNAtor_Co-LncRNA-Unnamed_1; 41598_2019_52559_MOESM2_ESM.xls-lncRNA-mRNA_lncRNAtor_Co-LncRNA-Unnamed_2
Caption: small proportion of the predicted interactions were previously reported (313 out of 10,458) (Fig. **2**)  Additional file 2

Genes (26): ARK2C, BCL9, CAVIN2, CFTR, DUSP1, ETS1, EZH2, FOS, HK2, HLA-DOA, IER2, IGF2BP1, ITGA2, JUNB, KIF11, LAMC1, LIFR, MBNL2, MKI67, PLCB1, RNF125, RORA, SOCS3, SOX12, SPTBN2, ZNRF3
Column: 41598_2019_52559_MOESM2_ESM.xls-miRNA-mRNA_3utr_8of12-Unnamed_2
Caption: small proportion of the predicted interactions were previously reported (313 out of 10,458) (Fig. **2**)  Additional file 2

Genes (84): ACSL4, AKR1D1, ALPI, ARAP2, ATAD5, AXL, BCL9, BHLHE40, BICDL1, C8A, CCDC80, CDCA4, CENPF, CFTR, CILK1, COL6A2, CPEB3, CYP4V2, DARS2, E2F8, EGR2, FADS1, FILIP1, FLVCR1, FOS, FYB1, GLUL, HGF, HIC2, HK2, HMGA1, HMOX1, IER2, IGF2BP1, IGFBP7, IGSF1, IQGAP3, IRAK1, ITGA2, ITGA6, JUN, KIF11, LAMC1, LDLR, MBNL2, MCM2, MCM3, MCM4, MCM5, MKI67, MYO10, MYO1F, NFASC, NKAP, NPR3, PAFAH1B3, PANK1, PCDH7, PEG10, PGM1, PLCB1, PLPP3, POU2F2, RBM42, RGS4, RNF157, RRM2, SALL2, SHROOM3, SIK1, SLC22A23, SMC2, SORD, SOX4, SPART, SPTBN2, ST6GAL2, SYNE1, THBS1, TMEM106C, TTYH3, TUBB2B, ZEB2, ZNRF3
Column: 41598_2019_52559_MOESM2_ESM.xls-miRNA-mRNA_cds_5of7-Unnamed_2
Caption: small proportion of the predicted interactions were previously reported (313 out of 10,458) (Fig. **2**)  Additional file 2

Genes (863): AADACL2, AANAT, AAR2, ABAT, ABCA1, ABCA3, ABCB11, ABCC12, ABCD1, ABCG8, ABL2, ABR, ACAA1, ACADL, ACAT2, ACKR1, ACP5, ACP6, ACRV1, ACSS2, ACTN2, ACY1, ACYP2, ADAMTSL5, ADGRF1, ADGRG1, ADGRG5, ADORA2B, AGBL3, AHDC1, AIF1, AK1, AK5, AKIRIN1, AKIRIN2, AKR1A1, ALDH3A1, ALG12, ALKBH2, ALKBH5, ALOX12B, ANGPTL1, ANKRA2, ANPEP, ANXA11, ANXA2, AOAH, AOC1, AP1S2, AP3B1, AP5M1, APOL2, APOL3, AREL1, ARF5, ARHGAP11A, ARHGEF25, ARHGEF7, ARHGEF9, ARMCX5, ART5, ARTN, ASIC1, ASIC2, ASPH, ASPRV1, ASXL1, ATG101, ATN1, ATP13A3, ATP1A4, ATP2B4, ATP6V1E2, ATP6V1H, AXIN2, AZIN1, B3GNT5, BAG2, BAIAP2L2, BAK1, BAZ2A, BBS12, BBS7, BCAR1, BCL6, BEX5, BHLHA15, BIRC2, BMAL1, BOLA2, BOLA2B, BPGM, BRAT1, BRD3, BRDT, BRMS1, BRPF3, BSCL2, BUD31, C11orf65, C16orf54, C1QTNF5, C1QTNF6, C1orf198, C21orf58, C4orf17, C7orf25, C8orf34, C9orf43, CA13, CACNG6, CAMK2N1, CAP2, CAPG, CARD11, CARNS1, CASQ1, CASS4, CATSPERQ, CBL, CBLN3, CBR3, CCDC136, CCDC184, CCDC60, CCDC81, CCDC85A, CCDC88A, CCNB1IP1, CCR2, CD1A, CD209, CD4, CD8A, CDC42SE1, CDC7, CDKN2A, CELF6, CEMP1, CENPV, CERCAM, CERS2, CFAP100, CFL2, CFP, CGB7, CGB8, CGREF1, CHCHD4, CHRD, CHST3, CHTOP, CIDEB, CLDN15, CLDN4, CLDN5, CLDN9, CLDND1, CLDND2, CLEC11A, CLIC1, CLIC4, CLN3, CMTR2, CNOT11, CNRIP1, CNTNAP3, CNTNAP3B, CNTRL, COL11A1, COL6A3, COLGALT2, COPB1, COQ8A, CPNE7, CROT, CRYZ, CSDE1, CSH1, CSH2, CSNK2A1, CTBP1, CTDSP1, CUL1, CYP11A1, CYP21A2, CYP4X1, CYSRT1, DDHD2, DDX18, DDX28, DGKG, DHRS1, DIRAS3, DLAT, DLG4, DLGAP5, DNAI1, DNAJB8, DNAJC11, DNASE1L1, DNASE1L2, DNHD1, DNMT1, DNTTIP1, DPEP2, DPP6, DR1, DRP2, DTX3, DUS4L, DUSP28, DYDC2, DYNLT4, DYRK1B, DYSF, DZANK1, DZIP1, ECH1, ECHS1, EDA, EDN2, EEIG1, EFCAB6, EFNA1, EGLN1, EIF1AD, EIF4ENIF1, EIF5, ELF3, ELK4, ELMOD1, ELOVL5, ELP5, ENO2, ENOX2, ENPP4, EOGT, EOLA2, EPHB6, EPHX2, ERCC5, ERV3-1, ERVW-1, EVA1B, EXD1, EXTL2, FAM107B, FAM114A1, FAM133A, FAM151A, FAM9B, FBLN5, FBXL12, FBXO2, FBXO7, FBXO9, FCHO1, FCHSD2, FGF4, FGL1, FIBIN, FIS1, FLRT1, FMO5, FOXD2, FOXE1, FOXH1, FOXJ2, FOXRED2, FSCN2, FSTL4, FUT6, FUT7, FXYD5, GAB1, GABRA1, GABRR2, GAL3ST4, GALM, GALNT14, GAS6, GBP7, GDF1, GGA1, GJB3, GJB6, GJB7, GKAP1, GLIS3, GMPR2, GNAI2, GNAL, GNAO1, GNB5, GNG7, GNL1, GPBP1L1, GPR137, GPR17, GPR4, GPR88, GRB7, GRHL2, GRM7, GRPEL2, GSDMB, GSDMD, GSTM3, GSTO2, GTF2IRD1, GTF2IRD2B, GUCA1A, GYPC, H3C4, HACE1, HAVCR1, HBG2, HCRTR1, HEPACAM, HEPN1, HEXB, HEXIM1, HGFAC, HINT2, HIVEP3, HMGA1, HMGCL, HNRNPK, HOGA1, HOMER3, HOPX, HOXB5, HPDL, HPN, HSH2D, HSPH1, HTR1E, HUS1, HYAL1, HYAL2, IARS1, IER5, IFIT5, IFT88, IGF2, IKBKE, IL1RAP, IL32, IL36RN, IL38, INCA1, INTS11, IPO13, IRGM, ISCU, ISLR, ISX, IVNS1ABP, JAZF1, KATNAL1, KCNA2, KCNC3, KCNK4, KCNK7, KCNN4, KCTD10, KDM5D, KIAA0232, KIF1A, KIFAP3, KIFC3, KLF10, KLHDC2, KLK10, KRABD5, KRT17, KRTAP5-9, KYAT3, LAMP3, LARP7, LAX1, LAYN, LCAT, LDAF1, LHX1, LILRB5, LIMK2, LIMS2, LIMS3, LNP1, LOC102724197, LPGAT1, LRP1B, LRRC2, LRRC34, LRRC37A, LRRC37A3, LRRC46, LRRC7, LRRC8D, LRRFIP2, LSM14B, LUC7L, LYPD4, LZTS1, LZTS3, MAGEA10, MAGEA12, MAGEA2, MAGED2, MAMSTR, MAP1LC3B, MAP2K2, MAP3K6, MAP3K7CL, MAPK1, MASP1, MATCAP1, MB, MBOAT4, MC4R, MCU, MDGA1, MDH1, MDK, ME3, MECP2, MED18, MED23, MEDAG, MEIOC, MELK, MEOX2, MGAT1, MID1IP1, MIER1, MINDY1, MOB3A, MOK, MORF4L2, MPO, MPPED1, MRGPRF, MRM1, MRM3, MROH1, MRPL2, MSL2, MT1F, MTCP1, MTHFR, MTIF2, MTMR2, MTOR, MTRES1, MYL1, MYL12A, MYLK2, MYO19, MYO1A, MZF1, NAPRT, NCOA7, NDRG3, NEDD9, NEIL2, NEK11, NEK3, NEK6, NFATC3, NFE2L1, NFIB, NFKB2, NHLH1, NHLRC4, NIM1K, NKIRAS2, NLRP1, NLRP11, NLRP7, NMB, NME2, NME4, NOL4L, NOS1AP, NOSTRIN, NOVA1, NPRL2, NQO2, NR1H2, NR1I2, NR3C2, NR4A3, NRG2, NRXN3, NSD2, NSMCE4A, NT5C2, NTNG1, NUAK1, NUBP2, NUP43, NUP98, NUPR1, NXPH1, ODF2, OLFML2B, OR9Q1, OSGIN2, OTOS, P2RY1, P2RY4, P2RY6, P4HA2, PAFAH1B3, PAH, PAK1, PAK4, PAMR1, PBDC1, PBX2, PCDH19, PCDHA9, PCED1A, PCP2, PDE1C, PDE4D, PDGFRA, PDIA6, PDK4, PEX5L, PFDN6, PGF, PGRMC2, PHF8, PID1, PIEZO2, PIGA, PIK3IP1, PIK3R4, PIP5K1B, PIPOX, PITX2, PLA2G12B, PLAU, PLCD1, PLEKHA8, PLEKHO1, PLEKHS1, PLGRKT, PLOD2, PLPPR4, PLSCR2, PLSCR5, PODN, POLR2H, POLR2I, POMT1, POU5F1B, PPM1B, PPP1R14C, PPP1R15B, PPP1R18, PPP3CB, PPP4R1, PPT2, PRAME, PRKAB1, PRKCG, PROCR, PROM1, PROSER1, PRR20A, PRR20B, PRR20E, PRR30, PRSS53, PRUNE2, PSEN1, PSME3, PSRC1, PTPN5, PTPRD, PTPRJ, PTPRN, PTRH1, PXYLP1, PYGM, QKI, RAB10, RAB1A, RAB2A, RAB5A, RAD54L, RALYL, RAMP2, RASD1, RASGEF1A, RB1, RBM17, RBMXL1, RD3, REEP4, REG3A, REG3G, RERE, RFC4, RFC5, RGL4, RHBDD1, RHOBTB1, RHOJ, RIBC1, RIC8A, RIDA, RIF1, RNF103, RNF170, RNF2, RNMT, RO60, ROCK1, ROM1, RORA, RPS6KA3, RREB1, RRM1, RRP12, RSPH10B2, RTN4, RXRB, S100A10, S100A13, S100A2, S1PR1, SAMD13, SAMD9L, SAR1A, SASH1, SCAF8, SCAND3, SCHIP1, SCIN, SCNN1A, SDHAF3, SEC14L1, SEMA6D, SENP6, SEPTIN4, SERPINA1, SERPINA10, SERPINB6, SERTAD2, SESN2, SETD1A, SETD5, SETDB2, SGK3, SH2D5, SH3BP4, SHARPIN, SHD, SHISA9, SHROOM1, SIAH1, SIDT2, SIRAL2, SIRPD, SIX3, SKIC2, SKIDA1, SLA, SLC11A2, SLC13A5, SLC16A11, SLC16A14, SLC17A8, SLC19A2, SLC22A12, SLC25A26, SLC30A2, SLC35H1, SLC39A1, SLC52A3, SLC5A3, SLC6A12, SLC8A3, SLCO1C1, SLFNL1, SLITRK2, SLITRK3, SLN, SMARCA2, SMIM19, SMYD3, SNCA, SNPH, SNTB1, SNUPN, SOCS2, SORBS3, SOS1, SPACA5, SPATA12, SPATA16, SPATA20, SPATA21, SPDEF, SPHK2, SPOCK3, SPRED1, SPRY4, SPSB4, SPTAN1, SQLE, SREK1, SRP54, ST18, ST3GAL1, ST3GAL2, ST6GAL1, ST8SIA5, STAMBPL1, STARD3NL, STARD7, STK32A, STK33, STK38, STX16, STYK1, SULT1C2, SUOX, SYNE1, TACC2, TADA3, TAFA2, TAGLN, TAOK2, TARBP2, TCEA3, TEAD2, TESK1, TGFB2, THUMPD3, TICAM1, TIGD6, TIGD7, TJP3, TLE4, TLR10, TM9SF1, TMED7, TMED7-TICAM2, TMEM144, TMEM176B, TMEM177, TMEM43, TMEM63C, TMEM86B, TMEM87B, TMEM8B, TMEM97, TMUB1, TNFRSF14, TNNI1, TNNT3, TOMM70, TPD52, TPH2, TPST2, TRIB1, TRIB2, TRIM3, TRIM39, TRIM40, TRIM41, TRIM62, TRMU, TRPC5, TSC22D2, TSPAN1, TULP4, UBA1, UBASH3B, UBE2D2, UBE2E3, UBE2I, UBE2Q2, UBE3A, UBE3B, UBE4B, UBN1, UBR5, UHRF2, ULK2, UNC45A, USP33, USP36, USP6, VCX, VCX2, VCX3A, VCX3B, VRK3, WBP1, WDR12, WDR19, WDR24, WDR53, WDR74, WDR82, WDTC1, WFIKKN1, WNK1, WNT2B, WTAP, WWC2, XKRX, XPO6, YPEL3, YPEL4, YWHAQ, YWHAZ, ZBTB20, ZBTB44, ZC2HC1C, ZFP36L1, ZFP69, ZFY, ZIC4, ZMYM3, ZMYND10, ZNF146, ZNF184, ZNF23, ZNF232, ZNF260, ZNF266, ZNF280B, ZNF343, ZNF384, ZNF385B, ZNF423, ZNF428, ZNF438, ZNF446, ZNF45, ZNF488, ZNF584, ZNF606, ZNF7, ZNF701, ZNF74, ZNF800, ZNF83, ZNF836, ZNF846, ZNHIT1, ZP3, ZPLD1, ZSCAN18, ZSCAN30
Column: 41598_2019_52559_MOESM2_ESM.xls-miRNA-mRNA_5utr_4of6-Unnamed_2
Caption: small proportion of the predicted interactions were previously reported (313 out of 10,458) (Fig. **2**)  Additional file 2

Genes (76): ACSL4, AKR1B10, ALPI, ANKRD29, ARK2C, ATAD5, AXIN2, AXL, BSG, C8A, CCDC80, CDCA4, CHORDC1, CPEB3, CSRP1, CYP4V2, DIRAS3, DUSP1, E2F8, EGR2, EIF4EBP1, ETS1, EZH2, FADS1, FLVCR1, FOS, FOXRED2, GABARAPL1, HAND2, HK2, HLA-DOA, HMGA1, HMGA2, HOXD11, ID1, IQGAP3, JUNB, KPNA2, LAMC1, LDLR, LIFR, LURAP1L, MBNL2, MCM5, MYO1F, NFASC, NKAP, ORC1, PANK1, PFKFB3, PLCB1, POU2F2, RACGAP1, RGS4, RNF125, RNF157, RORA, RRAGD, RRM2, SALL2, SAMD5, SATB2, SHROOM3, SIK1, SMC2, SOCS3, SOX12, ST6GAL2, STMN1, SYNE1, TAGLN, TCIM, THBS1, TIMM50, TMEM47, TTYH3
Column: 41598_2019_52559_MOESM2_ESM.xls-previously_reported_miRNA-mRNA-Unnamed_4
Caption: small proportion of the predicted interactions were previously reported (313 out of 10,458) (Fig. **2**)  Additional file 2

Genes (179): ABCA8, ACSL4, ADAMTS1, ADAMTS4, AKR1B10, ANKRD29, ARID3A, ATAD5, ATP6V1C1, AXIN2, AXL, BCHE, BGN, BHLHE40, BSG, C1QA, C7, CABYR, CCDC3, CCDC80, CCL2, CCN1, CCR1, CD3E, CDCA4, CFD, CFHR3, CHKA, CHORDC1, CKAP2, CLEC4G, COL14A1, COL1A1, COL1A2, COL25A1, COL3A1, COL6A2, COLEC11, CPEB3, CPXM2, CSRNP1, CSRP1, CXCL12, CYBRD1, CYP4V2, DARS2, DCN, DEPDC7, DIRAS3, DMGDH, DSEL, E2F8, EDNRB, EGR1, EGR2, EGR3, EIF4EBP1, EMILIN1, ENPP6, ETS1, EZH2, FADS1, FANCD2, FBLN5, FCGR2B, FLVCR1, FNDC4, FOS, FTCD, GABARAPL1, GAS6, GHR, GPC3, HGF, HK2, HMGA1, HMGA2, HMGN1, HMOX1, HOXD11, ID3, IER2, IGSF1, IRAK1, ITGA2, ITGA6, JAK3, JUN, JUNB, KIF11, KIF20A, KLKB1, KPNA2, LAMA3, LAMC1, LAMC3, LDLR, LEP, LIFR, LST1, LURAP1L, MAN1C1, MASP1, MBNL2, MCM3, MCM5, MGP, MID1IP1, MRGPRF, MXRA8, MYO1F, MYOM2, NCAM1, NFASC, NKAP, NPW, NR4A1, NR4A2, NRG1, NUPR1, OLFM1, ORC1, OTC, PAMR1, PANK1, PDZD11, PLCB1, PLPP3, PODN, POU2F2, PPP1R12B, PROS1, PSMD4, RACGAP1, RASGEF1B, RCAN1, RGL1, RGS4, RNASEH2A, RNF125, RNF157, RORA, RPRD2, RRAGD, RSPO3, RUVBL2, SAMD5, SATB2, SCGN, SDC3, SF3B4, SGO2, SHBG, SIGLEC1, SIK1, SLC1A2, SLC22A3, SMC2, SNRPB, SORD, SOX4, SPART, SPN, SPTBN2, SRPX, STEAP4, STMN1, TCIM, THBS1, TIMM50, TIMP2, TMEM47, TTYH3, UCK2, UGT2B15, VPS72, ZEB2, ZNF714, ZNRF3
Column: 41598_2019_52559_MOESM2_ESM.xls-MLMI_network-Table_7_MLMI_network_underlying_our_nine_HCC_dataset
Caption: small proportion of the predicted interactions were previously reported (313 out of 10,458) (Fig. **2**)  Additional file 2

Genes (16): AANAT, ABAT, ABCA1, ABCA2, ABCA3, ABL1, ABR, ACACA, ACADM, ACADVL, ACP5, ACTA2, AOC1, ASIC2, NAT1, NAT2
Column: 41598_2019_52559_MOESM3_ESM.xls-miRNA-mRNA_5utr_4of6-Unnamed_2
Caption: to underlie hepatocarcinogenesis based on their multi-reciprocal interactions. A three-dimensional mRNA-lncRNA-miRNA (MLMI) network, including 25**3**  Additional file 3

Paper: PMC6834564
